Paper: PMC13728225
Gene lists read by software from the paper's tables and supplementary files (Rummagene). Names were converted to human gene symbols, whatever the organism studied; row order is not kept.

Column: 41698_2026_1589_MOESM1_ESM.pdf-3-IFITM1
Genes (8): EDNRB, FRZB, H1-2, IFI27, LAMP5, MRPS12, UBE2L6, UFD1
